Paper: PMC3653356
Gene lists read by software from the paper's tables and supplementary files (Rummagene). Names were converted to human gene symbols, whatever the organism studied; row order is not kept.

Column: JCB_201212142.nxml--Disease
Caption: the sarcoglycan complex cause sarcoglycanopathies, a subtype of recessively inherited limb-girdle muscular dystrophies (LGMDs; **Table 1**)  Genes associated with muscular dystrophiesDMDEMDFHL1LMNAMYOTCAV3DESDNAJB6CAPN3DYSFSGCGSGCASGCBSGCDTCAPTRIM32TTNANO5PLECPOMT1POMT2POMGNT1FKTNFKRPLARGEISPDGTDC2B3GNT1B3GALNT2DAG1DMPKCNBPDUX4DUX4, SMCHD1
Genes (18): ANO5, TTN, LARGE1, CNBP, MYOT, SGCG, CAPN3, DMPK, CRPPA, SGCB, LMNA, TCAP, TRIM32, PLEC, CAV3, SMCHD1, POMGNT2, SGCA

Column: JCB_201212142.nxml--Gene
Genes (32): TRIM32, DUX4, MYOT, LARGE1, SGCA, DAG1, DES, CNBP, PLEC, SGCB, POMGNT2, CAPN3, DNAJB6, POMGNT1, DMD, EMD, FKRP, FKTN, FHL1, DMPK, SGCG, POMT2, CAV3, TTN, CRPPA, TCAP, SGCD, ANO5, POMT1, LMNA, B3GALNT2, DYSF
